Paper: PMC13455507
Gene lists read by software from the paper's tables and supplementary files (Rummagene). Names were converted to human gene symbols, whatever the organism studied; row order is not kept.

Column: v1.xml-Table_2-Gene; v2.xml-Table_2-Gene
Genes (7): COL4A1, TGFB1, ALB, COL3A1, GAPDH, COL1A1, ACTA2
